Paper: PMC6926352
Gene lists read by software from the paper's tables and supplementary files (Rummagene). Names were converted to human gene symbols, whatever the organism studied; row order is not kept.

Column: main.nxml--Gene
Caption: The primers, designed using Primer Express software (Applied Biosystems, USA), are listed in **Table 1**  Primers for real-time PCR18SABCA-1ABCG-1CD36CPT1AFABP4FABP5GAPDHGCLMHO1HSP70Il1BMCP1PPARG
Genes (9): CCL2, CD36, CPT1A, FABP4, FABP5, GAPDH, GCLM, HSPA1A, PPARG
